Gene lists read by software from the paper's tables and supplementary files (Rummagene). Names were converted to human gene symbols, whatever the organism studied; row order is not kept.

Genes (5): EOMES GP5 PAX6 TCF4 ZSCAN12
Column: mmc1.docx-0-Gene
Caption: and SCAN domain containing 12 (ZSCAN12), and the reference sequence ALU-C4 are shown in **Supplementary Table 1**  Supplementary Table 1.Primer and Probe Sequences Used in the MethyLight Assay for ALU-C4, EOMES, GP5, TCF4, PAX6, and ZSCAN12 Genes

Paper: PMC5293735
